Source: Rummagene, which extracts columns of genes from supplementary tables. Genes are given as human symbols even where the study used another organism, and not in the table's order.

Genes (10): ATF4 DDIT3 GAPDH GSDMD HSPA5 IL18 IL6 LCN2 NLRP3 TIMP2
Column: jir-17-1349.nxml-Table_1-Gene

Paper: PMC10908291
